Gene lists read by software from the paper's tables and supplementary files (Rummagene). Names were converted to human gene symbols, whatever the organism studied; row order is not kept.

Genes (7): MAB21L3, USE1, UBA7, DIO3, CENPX, DIO2, ACKR2
Column: animals-12-01488.nxml--Dog
Caption: adult dogs (10 females and 4 males) of different breeds, body sizes, and ages (**Table 1**)  Dogs used in experimentD1D2D3D4D5D6D7D8D9D10D11D12D14

Paper: PMC9219509
